Paper: PMC12866482
Gene lists read by software from the paper's tables and supplementary files (Rummagene). Names were converted to human gene symbols, whatever the organism studied; row order is not kept.

Column: 12864_2025_12495_MOESM2_ESM.xlsx-Table_S9-green_Gene
Genes (311): ABCB11 ABCB4 ABCC2 ABCE1 ABCG8 ABTB2 ACADM ACADSB ACIN1 ADAP2 ADH4 ADK ADRA1A AKAP8 AKT2 AKT3 ALDH3A2 ALDH5A1 ANKH ANKS1A ANKS4B ANO10 AOC3 AP2A1 APPBP2 ARFGAP3 ARHGAP8 ASGR2 ATE1 ATP13A3 ATP5F1B ATRN AZGP1 BAX BMP6 BRAF BRD10 BTBD7 C5 C7 C9 CALU CAMK1D CAMKK2 CCDC61 CCNYL1 CD36 CDH2 CDK7 CFI CHCHD3 CHD1 CHD7 CHN2 CIAO1 CLTC CMTM8 CPLX4 CPN1 CPNE3 CRP CSAD CTH CTSK DAB1 DDX52 DEPDC7 DGUOK DHRS7 DHX37 DIP2B DNAJC17 DNM2 DPP4 EIF3L ELOVL5 EMC7 EMSY ENTPD1 EPS8L2 ERMARD ETFA ETFB EXOG FAM162A FBXO25 FCGR2B FCHO2 FGD2 FGFR1 FHL2 FN1 FRMD4B FYN GALNT1 GASK1B GBF1 GCA GHSR GLYR1 GNA14 GPALPP1 GPHN GPT2 GRB14 GRK5 GRSF1 GSR GXYLT2 GYS1 HAL HAO2 HSF2BP HSP90B1 HYCC1 IGF1R IGSF11 IKBKB IL4R IRF2 KANSL2 KDM1B KDM5B KDSR KIAA1217 KIF13A KLB KLKB1 KMO KMT2E KRAS KSR1 L3MBTL2 LBP LDB2 LGR4 LIFR LINS1 LIPA LIPG LNX2 LRP2BP LRP5 MACF1 MAGI1 MAN2A1 MAP2K4 MAP3K2 MAPK14 MAPKAPK5 MAPRE3 MARCHF6 MB21D2 MECR MED15 MED27 METTL24 MFSD2A MIGA2 MON1B MRNIP MSRA MTDH MTMR10 MTMR3 MYCBP2 NAA50 NCBP2 NCK1 NCOA1 NCOA5 NDUFAF7 NDUFC1 NECAP2 NFAT5 NNT NPEPPS NSFL1C NUBP2 OAZ2 OSBPL1A OSBPL5 OSBPL9 OXCT1 PAK2 PAN3 PAPOLA PBX1 PCGF3 PDE12 PDLIM5 PEAK1 PECAM1 PECR PEX6 PI4KA PIK3C3 PLCB1 PLD1 PLEKHA7 POGLUT3 POLH POLR1A PPP1R21 PPP2CA PPP6R3 PRDM10 PRKCE PRKCH PRKD3 PRXL2C PSEN1 PSPC1 PTBP3 PTPRD RAB13 RANBP17 RBM12B RBM6 RBMS2 RCSD1 REC8 RESF1 RETSAT RGMA RGS7 RIDA RIT1 RMDN3 RNF13 RNF138 RNF14 RNF152 RNF38 RPS6KA2 RPS6KB1 RUSC2 RXRB SAMHD1 SCAF11 SCARA5 SCARB1 SDHB SDSL SEMA4G SH3BP5 SIRT3 SLC12A9 SLC16A7 SLC17A1 SLC1A5 SLC4A4 SLC7A2 SLCO1A2 SMAD6 SMAP2 SPPL2A SRC SRD5A1 ST3GAL1 STAU1 STK24 STRN SVIL SYNJ2BP TARS3 TBX15 TEAD1 TESK2 TIMELESS TM9SF3 TMC1 TMCC3 TMEM245 TMPRSS6 TOP3B TP53RK TPK1 TRAF3IP2 TRIM25 TTC17 TTC28 UBE2E1 UBE2H UBE3A UBE4A UQCRFS1 UROC1 USO1 VAV3 VRK3 WAC WASF3 WDFY3 WIPF1 XPA XPO7 YJU2 YTHDC2 YTHDF2 ZBTB44 ZFP2 ZMYND11 ZNF385B ZNF454 ZNF519 ZNF584 ZNF609 ZNF618 ZNF652 ZNF782

Column: 12864_2025_12495_MOESM2_ESM.xlsx-Table_S11-turquoise_Gene
Genes (1128): A4GALT AACS AAGAB AAK1 ABCC9 ABCE1 ABCG2 ABHD2 ABHD3 ABI1 ABLIM1 ABLIM3 ACACA ACAD11 ACAT1 ACBD6 ACCS ACO1 ACP2 ACSF2 ACSS2 ACTN4 ACVR2A ADAM10 ADAM17 ADAM19 ADAMTS12 ADAMTS5 ADAMTS9 ADAR ADCK2 ADCY5 ADD1 ADD3 ADGRF5 ADGRL2 ADIPOR2 ADK AEBP2 AFAP1L1 AFDN AFF4 AFG2A AFTPH AGFG1 AGPS AGTR1 AHCTF1 AIMP1 AKAP8L AKAP9 AKIRIN1 AKT1S1 AKT3 ALDH1L2 ALDH3A2 ALDH9A1 AMBRA1 AMD1 ANGPTL4 ANKHD1 ANKRD13C ANKRD17 ANKRD27 ANKS1A ANPEP ANTXR2 ANXA6 ANXA7 AP1AR AP1M1 AP2A1 AP2B1 AP3M1 APP APPBP2 ARF3 ARFGEF1 ARFGEF2 ARGLU1 ARHGAP21 ARHGAP24 ARHGAP31 ARHGAP35 ARHGAP42 ARHGEF11 ARHGEF2 ARHGEF3 ARHGEF37 ARID4A ARIH2 ARK2N ARL15 ARL6IP6 ARMC12 ARPC3 AS3MT ASAP3 ATAD1 ATF7IP ATG13 ATG14 ATG3 ATG7 ATOH8 ATP13A3 ATP6V0C ATRN ATXN2 ATXN3 AZGP1 BAZ2B BBS4 BCAM BCAP29 BCAT2 BCL2L1 BCLAF1 BICC1 BICRAL BIN3 BIRC6 BLTP1 BLTP3B BMPR2 BPHL BRAF BRD10 BRD4 BRK1 BSDC1 BTBD7 BZW1 C2CD2 C9 CALD1 CALU CAMK2D CAMKK2 CAMTA2 CARMIL1 CASD1 CASP10 CASP9 CAST CAT CBFA2T2 CBL CCAR2 CCDC61 CCDC62 CCDC68 CCDC90B CCNC CCNY CCPG1 CCSER2 CCT4 CD36 CD59 CD9 CDC14B CDC27 CDC42 CDC42BPA CDC42EP4 CDK13 CDK14 CDK5RAP1 CDK7 CDKAL1 CDS2 CECR2 CEP295 CEP85L CERT1 CFLAR CHD1 CHD2 CHST3 CHUK CIITA CLCN6 CLDND1 CLEC1A CLINT1 CLIP1 CLMN CLNS1A CLPX CLTC CMSS1 CMTM8 CNNM3 CNOT1 CNOT6L COASY COL4A2 COL5A1 COL5A2 COMMD1 COPA COPS2 COQ8A COX15 CPEB4 CPNE1 CPNE3 CPSF7 CPT2 CREBBP CRIM1 CSAD CSGALNACT2 CSNK2A2 CTDSPL CTIF CTNNA1 CTNND1 CTSH CUL1 CUL5 CUL9 CWF19L1 CYB561A3 CYB5B CYBRD1 CYP2U1 CYRIB CYTH1 DAAM2 DAG1 DCN DCP1A DCTN4 DCUN1D5 DDHD1 DDRGK1 DDX1 DDX19B DDX42 DDX46 DECR1 DEF8 DEGS1 DENND2A DENND4A DENND4C DENND6A DEPDC7 DEPTOR DESI2 DGKH DGUOK DHRS3 DHRS4 DHRS7 DHX15 DHX9 DIP2B DISC1 DLG1 DLGAP4 DNAAF9 DNAJB12 DNAJC16 DNM1 DNM2 DNMBP DOCK9 DPM1 DRAM1 DSN1 DST DSTN DUSP10 ECE1 EDEM2 EDNRB EFCAB14 EGFLAM EIF2A EIF2AK3 EIF4E3 EIF4ENIF1 EIF4H ELAVL1 ELMO2 ELOVL5 ELP6 EMC4 ENAH ENTPD7 EP300 EPAS1 EPB41 EPC1 EPHX2 EPRS1 EPS15 ERBIN ERC1 ERG ERGIC1 ESCO1 ESYT2 ETFA ETFDH EVA1C EWSR1 EXOC5 EXOG EXOSC7 EXT2 FAF2 FAH FAM117A FAM120A FAM13B FAM193A FAR1 FARSA FASTK FASTKD1 FBN1 FBP2 FBXL20 FBXL7 FBXO11 FBXO21 FBXO28 FCGRT FCHO2 FECH FERMT2 FGF10 FGFR1 FHIP2A FHIP2B FHL5 FILIP1 FLOT2 FLT1 FMNL2 FMO1 FNBP1 FNBP1L FOXK2 FOXO3 FRMD6 FRS2 FUT8 FYN FYTTD1 FZD4 GAB1 GAB2 GALNT1 GALNT11 GALNT2 GARRE1 GASK1B GATAD2A GBF1 GGH GGT5 GHR GJC1 GLG1 GLO1 GLRX3 GLUL GLYR1 GNAI1 GNB1L GNB2 GORASP2 GOSR1 GPALPP1 GPBP1 GPHN GPI GPR180 GRAMD1A GRB10 GRK3 GRK5 GRM7 GSK3B GTF2A1 GTF2B GTF2E2 GTF2H1 GTF2H3 GTF2H5 GUCY1A1 GUCY1B1 GULP1 GXYLT2 GYS2 H2AC21 H2AZ1 HADH HADHA HAPLN3 HAUS6 HDAC9 HDIP1 HECTD1 HECTD2 HIF1A HIF3A HIPK3 HK1 HK3 HMGCLL1 HNRNPC HNRNPM HNRNPU HNRNPUL1 HRH1 HSD17B12 HSD17B14 HSF2BP HSPA4 HYAL1 HYCC1 IBA57 IBTK ICAM1 IFI44L IFRD1 IGF1R IGFBP4 IGFBP7 IKBKB IL1R1 IL1RAP IL4R ILF3 IMMP1L IMMT INO80 INPP5B INSR INTS6 INTS8 IP6K1 IQSEC1 IRAK3 ITGA1 ITGA6 ITGB1 ITM2B ITPKC IVD JAK2 JARID2 JCAD JMJD1C JUP KANSL1 KANSL1L KARS1 KAT14 KAT2B KAT6B KCMF1 KCTD10 KDM4A KDM5B KDM7A KDSR KHDC4 KIAA0513 KIF13A KIF13B KIF1B KIRREL1 KLB KLHL2 KLHL20 KLHL23 KMT2D KMT2E KPNA1 KPNB1 KSR1 KTN1 KYAT3 L2HGDH LAMC1 LANCL2 LARP4 LARS1 LCLAT1 LCOR LDB2 LDLR LDLRAD3 LIFR LIPA LNX1 LRCH1 LRCH3 LRIG1 LRP2BP LRP5 LRRC8C LRRFIP2 LRRK1 LSM14A LUC7L LUZP1 LVRN LYPLAL1 LYST LYZ MACF1 MAGI1 MAML1 MAP1LC3B MAP2K4 MAP3K2 MAP3K3 MAPK1 MAPK1IP1L MAPK8 MAPK9 MAPKAPK5 MAPRE2 MAPRE3 MARCHF6 MARCHF7 MAT2B MAVS MBNL1 MBTD1 MCUB MDM4 ME1 ME3 MECOM MED13 MED15 MED16 MEF2A MEF2C METTL14 METTL25 MFSD2B MFSD8 MGLL MIB1 MICAL3 MICOS10 MICU1 MICU2 MICU3 MIER2 MIF MIGA1 MIGA2 MISO1 MKLN1 MLLT10 MLXIP MMADHC MMD MMP2 MMP27 MORF4L1 MOV10 MPHOSPH9 MPZL1 MRPL42 MRTFA MSS51 MTDH MTFR1 MTIF2 MTMR3 MTR MYCBP2 MYO1E MYO6 NCK1 NCKAP1 NCOA1 NCOA2 NCOA4 NCOA6 NCOA7 NECTIN2 NEK1 NEK4 NEMF NF1 NFAT5 NFE2L2 NFIB NHSL3 NIPBL NKTR NMT1 NNT NOCT NOSTRIN NOTCH4 NOVA1 NOX4 NPEPPS NPLOC4 NPTN NR2C2 NR3C2 NR6A1 NRDC NRP1 NSD1 NSL1 NSMCE4A NSRP1 NT5C2 NUCB1 NUFIP2 NUMA1 NUMBL NUP188 NUP98 ODR4 OGA OGDH OPA1 OR6N2 ORC4 OSBPL1A OSBPL5 OSBPL8 OSBPL9 OSGEPL1 OSMR OSTF1 OTUD4 OTUD6B OXCT1 PAAF1 PACSIN2 PAFAH1B1 PAK1 PAK2 PALM2AKAP2 PAN3 PARD3 PARVA PBX1 PCBP2 PCDH7 PCMT1 PCMTD1 PCNX1 PCOLCE2 PCYT1A PDCD4 PDCD6IP PDE12 PDE7B PDE8A PDK1 PDK2 PDS5A PEAK1 PECAM1 PER3 PEX3 PFDN4 PGD PHACTR4 PHF11 PHF14 PHF21A PHLPP1 PHRF1 PHTF2 PHYHD1 PHYKPL PI4KA PIK3C2B PIK3C3 PIN1 PIP4K2A PIP5K1A PITPNB PKD2 PKP4 PLA2G6 PLAT PLBD2 PLCB4 PLEKHA5 PLPBP PLPP1 PLPP3 PLPP5 PLSCR4 PML PMS1 PNN POGLUT3 POLK POLR2K POLR3F PPARA PPARG PPFIBP1 PPHLN1 PPM1A PPM1B PPM1G PPP1CB PPP1R10 PPP1R12B PPP2R2A PPP2R5A PPP3CB PPP4R3A PPP6R1 PPP6R2 PPP6R3 PPTC7 PREX2 PRICKLE2 PRKAG1 PRKCE PRKCH PRKD2 PRKDC PRKG1 PRPF38B PRPF39 PRPF40A PRPSAP1 PRR5L PRRC2C PRXL2C PSAP PSEN1 PSMB1 PSMC2 PSMC6 PSPC1 PTBP3 PTEN PTGDR PTGER2 PTPA PTPN11 PTPN13 PTPN14 PTPN9 PTPRA PTPRB PTPRG PTPRJ PTPRK PTPRU PUM2 PUS10 QSER1 RAB10 RAB13 RAB18 RAB1B RAB7A RABEPK RAD21 RAD23A RAD50 RAN RANBP2 RANBP9 RAPGEF1 RAPGEF2 RAPH1 RASA1 RASGRF2 RASGRP2 RB1CC1 RBBP5 RBFA RBM12B RBM26 RBM39 RBM48 RBM5 RBM6 RBMS1 RBMS2 RBPJ RBPMS RBPMS2 RCBTB1 RCBTB2 RCN2 RCSD1 RECK RELL1 RESF1 REV1 RFC5 RFX7 RGMA RHEB RHOJ RIC1 RICTOR RIDA RIPK2 RLF RNF10 RNF111 RNF125 RNF13 RNF138 RNF146 RNF149 RNF38 RNF4 RNPS1 ROBO4 ROCK1 ROCK2 RORA RPAP2 RPL26L1 RPRD2 RPS25 RPS27L RPS6KB1 RPSA RRAGC RRM1 RSF1 RTF1 RTF2 RUNX1T1 RUSC2 RYK RYR2 SAMD14 SAMD4A SAMHD1 SAP130 SAR1A SARNP SASH1 SBDS SCAF11 SCAF4 SCAF8 SCARB1 SCD SCPEP1 SDHB SEC24B SECISBP2L SELENOI SENP2 SEPTIN7 SESN1 SETBP1 SETD3 SETDB1 SF3B1 SFSWAP SGCA SGPP1 SH2B3 SH3D19 SH3PXD2B SIN3B SIRT1 SKA2 SLC16A7 SLC1A3 SLC25A17 SLC25A29 SLC27A1 SLC30A5 SLC33A1 SLC35A1 SLC35A3 SLC35F5 SLC39A14 SLC39A7 SLC4A4 SLC66A1 SLC7A2 SLU7 SMAD4 SMAD6 SMAP1 SMC4 SMG7 SMUG1 SNRNP27 SNRPA SNX10 SNX13 SNX14 SNX21 SNX25 SNX27 SNX9 SOCS5 SORBS3 SOX13 SPECC1L SPPL2A SPPL3 SPRED2 SPRYD3 SPTAN1 SRGAP2 SRP54 SRPK2 SRSF11 SRSF9 SS18 SSR3 ST13 ST3GAL1 ST3GAL4 ST7L STAMBP STARD3 STARD7 STAT1 STAT3 STIM1 STK3 STK38L STT3B STUM STX12 STX17 STXBP3 STXBP6 SUCLG2 SUFU SULF1 SVIL SWT1 SYBU SYNCRIP SYNJ2BP TACC2 TAOK1 TAP2 TASOR TASOR2 TBC1D15 TBC1D17 TBC1D19 TBC1D5 TBC1D8 TBC1D9B TBCA TBX15 TCERG1 TCF7L2 TEAD1 TENT2 TERF2 TET2 TEX10 TGDS TGFBRAP1 THOC1 TIMM29 TIMM50 TLK1 TLK2 TM9SF3 TM9SF4 TMCC1 TMED5 TMEM131 TMEM161B TMEM184B TMEM245 TMEM260 TMEM63A TMEM68 TMOD3 TMTC3 TNFRSF11A TNIP1 TNKS2 TNPO2 TOGARAM1 TOP1 TOX4 TPD52 TPM4 TPR TPST1 TRAF3IP2 TRAK1 TRIP12 TRMT11 TRMT1L TRPC4AP TRPM7 TSNAX TSPAN13 TSPAN14 TSPAN9 TSTD2 TTC17 TTC28 TUT7 TXNL1 U2SURP UACA UBAP1 UBE2E1 UBE2G1 UBE2H UBE2Z UBE3A UBE3B UBE4A UBN2 UBR1 UBXN4 UBXN6 UBXN7 UFL1 UFSP2 UIMC1 UNC13D UQCRFS1 URI1 USO1 USP24 USP54 USP6NL UVRAG VCAN VCL VEGFC VGLL4 VIPR1 VPS13A VPS39 VPS4B VPS53 VSIR VTI1B WAC WAPL WASF2 WASF3 WASL WBP1L WDFY3 WDR26 WDR33 WDR37 WDR7 WDR70 WDR82 WDR83OS WDR91 WFDC1 WIPF1 WIPF2 WIPI2 WRAP73 WSB2 WWP1 WWP2 XPO1 XPO4 XPO7 XPR1 XRCC5 XRN2 YBX3 YIPF1 YME1L1 YTHDC2 YTHDF2 YWHAQ YWHAZ ZBTB1 ZBTB44 ZC2HC1B ZC3H14 ZC3H15 ZC3H7A ZC3HAV1 ZC3HC1 ZCCHC2 ZCCHC7 ZCCHC8 ZDHHC20 ZFAND6 ZFP2 ZHX1 ZHX2 ZKSCAN1 ZMIZ1 ZMYM5 ZMYND11 ZMYND8 ZNF148 ZNF207 ZNF454 ZNF519 ZNF572 ZNF609 ZNF652 ZNF664 ZNF672 ZNF782 ZSWIM6
